Gene lists read by software from the paper's tables and supplementary files (Rummagene). Names were converted to human gene symbols, whatever the organism studied; row order is not kept.

Genes (68): ACE2 ADAMTS9 ADGRB3 AKR7A3 ANPEP ANXA4 ARL14 B3GAT1 BCAT1 CABP4 CADM3 CCDC178 CD7 CIDEB CIITA CMIP CNTN6 COLGALT2 CXCL14 DLEC1 DPP10 EEF1A2 ERVV-2 FAT3 FMOD GABRA2 GABRG3 GAGE1 GALNT10 GBP5 GRM4 GSG1L GSTA4 HEY1 IL6 INSYN1 KCNN3 KIFC3 KLF2 LIPC MON1B MUC6 OR3A2 PAGE5 PCDH18 PCDHA3 PCSK6 PKHD1L1 PLCB2 PTPRR PTX3 S100P SELPLG SEMA5B SERPINA5 SIX3 SLC8B1 SULF1 TAPBPL TNFRSF1B USH1C ZDHHC19 ZNF208 ZNF676 ZNF717 ZNF727 ZNF728 ZNF98
Column: 13046_2024_3239_MOESM1_ESM.xlsx-DEGs_MuT_vs_WT-Unnamed_0

Genes (22): ALDOB ARID1A ATR BEND3 BRCA1 BRCA2 CASP8 EBAG9 EEF2 GALT GCK KRAS LFNG MCCC1 MRNIP PIK3CA RET SDHD STK11 SUGCT TP53 TRMT10C
Column: 13046_2024_3239_MOESM2_ESM.docx-1-Gene

Paper: PMC11657443
